Source: Rummagene, which extracts columns of genes from supplementary tables. Genes are given as human symbols even where the study used another organism, and not in the table's order.

Genes (10): CX3CR1, DHRS9, LTC4S, MED12L, MUC22, MUSK, P2RY13, PLAT, SLC18A1, TRPM3
Column: 41586_2025_9534_MOESM3_ESM.xlsx-Supplementary_Table_17-Unnamed_4

Genes (13): BCO2, C12orf42, CTNNA3, EML1, MORC1, PBX1, PLCXD3, PRDM11, PTPN14, RASGEF1C, SYNDIG1, UNC5C, WIPF3
Column: 41586_2025_9534_MOESM3_ESM.xlsx-Supplementary_Table_17-Unnamed_5

Genes (19): ABCG2, ADAMTSL2, C12orf75, CDHR3, CLEC9A, CPED1, CYSLTR1, GUCY1A1, HVCN1, KHDRBS3, LIPG, LPAR1, NXN, P2RY12, P3H2, PITPNM2, SALL1, TANC1, UPP2
Column: 41586_2025_9534_MOESM3_ESM.xlsx-Supplementary_Table_17-Unnamed_6

Genes (7): APCDD1, CDH13, DSCAM, FGF20, GLDN, HS3ST4, SLIT2
Column: 41586_2025_9534_MOESM3_ESM.xlsx-Supplementary_Table_17-Unnamed_7

Genes (88): ABHD12, AHCYL1, ALG13, ANGEL2, ANKRD26, APBA1, ARHGAP21, ARHGEF6, ATF7IP, ATM, ATXN7, C2CD5, CAPS2, CCDC50, CCDC73, CD84, CHD6, CRADD, CREG1, CSF1R, CTPS2, DAGLB, DOCK8, ENTPD1, EXD3, FBXO33, FMO5, GATM, GNB4, HELQ, HMGN3, INPP5D, ITPR2, KANTR, KIAA1328, LPIN2, LRBA, LUC7L, MACO1, MACROD2, MAPK9, MCCC1, MED14, MEF2A, MEF2C, MTCL2, MTERF1, NAPEPLD, NBEA, NEXMIF, NPC1, NUP160, OSBPL1A, OXCT1, PCMTD2, PIGG, PKN2, POLI, POLN, PPM1K, PSD3, QRICH1, RASA3, RGS12, S100PBP, SCARB1, SLC4A7, SOX5, SUCLA2, TBC1D12, TCF20, TCP11L1, TERF2IP, TLR7, TMEM220, TMEM62, TNIK, TPTEP2-CSNK1E, TRANK1, TXNDC15, UBAC1, UVRAG, YPEL5, ZFHX3, ZFP14, ZNF420, ZNF609, ZNF66
Column: 41586_2025_9534_MOESM3_ESM.xlsx-Supplementary_Table_17-Unnamed_8

Genes (92): ACYP2, ARL6IP6, ATG4C, ATP8B4, ATRN, CACNA1A, CALCB, CALM2, CAMSAP2, CAMTA1, CDK13, CEP68, CHKA, CMKLR1, CPEB2, CPLANE1, CRBN, DCAF17, DCTD, DCUN1D2, DENND4C, DIPK2A, DPH6, EEF1AKMT1, ELMO1, ELP1, EPB41L5, EPM2A, ESD, FBXL17, FER, GALNT1, GANC, GATB, GSDME, HERC2, HNMT, HPSE, IFT43, IL13RA1, INPP5F, KANSL1, L2HGDH, LMF1, LRMDA, MAGI3, MAP2K5, MAP4K3, MERTK, METTL15, MICU3, MROH1, MTFMT, MTMR8, NEK1, NFIA, NIPSNAP2, OSBPL3, PDPR, PHACTR4, PIGN, PTH2R, PTS, RBBP4, RCBTB2, RFX3, RMDN2, RNASEH2B, RPE, RPL10, RUFY2, SAP130, SDHA, SEPTIN10, SH3YL1, SLC35D1, SLC38A9, SPIRE1, STX17, SYK, TCEANC2, TMEM106B, TOPBP1, TRIM37, TTC7B, UBE2Q2, UEVLD, YLPM1, ZNF160, ZNF302, ZNF496, ZNF736
Column: 41586_2025_9534_MOESM3_ESM.xlsx-Supplementary_Table_17-Unnamed_9

Genes (140): ABAT, ABCC5, ADAP2, ADARB1, AGAP1, ANKRD36, ANKRD44, APLF, ARHGAP17, ARHGAP32, ARHGAP35, ARHGEF9, ARMCX4, ARRB1, ARRDC2, ATXN3, BCL2L11, BICRAL, BIN2, C2CD2, CABLES1, CADPS2, CAPZB, CDKL3, CDKL5, CERS4, CLCN5, CLIP2, CNNM2, COPG2, CTBP2, CUEDC1, DGLUCY, DHTKD1, DIP2A, DIP2C, DNASE1, DNMT3A, FAM111A, FAM78A, FCGRT, FOXO1, FOXO3, GABPB2, GAK, GARRE1, GIMAP8, GLCE, GPAT3, GRAMD1B, HABP4, HDAC5, HMGB1, HPGDS, HS6ST1, HSPBAP1, IFT52, IL16, IL3RA, IL6R, ITGAX, ITPKB, KAT6B, KCNMB4, KDM2B, KIFAP3, KIZ, LIPC, LOXL3, LRRC1, MAP3K7CL, MAP4K4, METTL9, MPPE1, MYO15B, N4BP2, NDRG3, NLRP3, NOD1, NOL4L, OSBPL11, P2RX4, PALB2, PAXIP1, PHLPP1, PIGX, PIK3R5, PLA2G15, PLEKHA5, PPARA, PRCP, PRELID2, PRPSAP1, PTPN13, RAB35, RALGPS1, RAPH1, RBM45, RCC1L, RERE, RGL3, RIN2, RPH3AL, SCRN1, SESN3, SGK3, SHC3, SIGLEC8, SKP2, SLC15A2, SLC1A4, SLC40A1, SLC4A8, SMIM14, SNX18, SNX29, SP4, SPIN1, SREBF2, SSBP3, TAF8, TANGO2, TARS3, TMEM236, TMEM255B, TMEM273, TMOD2, TNRC18, TOM1L2, TPCN1, TSNARE1, UTP6, WDPCP, WDSUB1, ZBTB10, ZFP90, ZNF397, ZNF618, ZNF652, ZNF69
Column: 41586_2025_9534_MOESM3_ESM.xlsx-Supplementary_Table_17-Unnamed_10

Genes (71): AIG1, ALDH7A1, ANTXR1, ANXA4, BACH2, BCAR3, BLMH, BNC2, C6orf62, CA8, CCDC171, CD274, CLSTN1, CMPK2, CNOT7, CNRIP1, CYP4V2, CYTH3, DIP2B, DZIP3, EFCAB11, EML5, ETV5, FIRRM, GCNT2, GPR137C, ICA1, IFT54, IFTAP, JADE3, KBTBD12, LIN52, LRIG1, LRRK1, MAP3K5, MEIS1, MFSD11, MGST3, MMRN1, MTA3, NCOA5, NRIP1, OSBPL6, PARD3B, PHACTR1, PIP4K2B, PLD1, PRRG4, QDPR, RAB11FIP3, RFC3, RFWD3, RMND5A, RPP38, SAMD12, SHTN1, ST6GALNAC3, STEAP1B, TCAF1, TM6SF1, TNFRSF11A, TPD52, TTC28, ZCCHC24, ZDHHC14, ZEB1, ZMYND11, ZNF263, ZNF507, ZNF608, ZNRF2
Column: 41586_2025_9534_MOESM3_ESM.xlsx-Supplementary_Table_17-Unnamed_11

Genes (97): ABR, ACAD10, ACO1, ACVR1, AP1B1, APBB1IP, ARHGEF40, ARL5A, ATF7IP2, BCL7C, BLNK, C1orf159, CAMK1D, CAMK2G, CD276, CDK18, CEP44, CLYBL, CNPY3, CROT, DENND2B, DIS3L, DNAJC10, DOCK10, DST, EFCAB13, EFHC1, EIF2B1, ELK3, ERCC1, FOXN3, GNPTAB, GPALPP1, GPD1L, GSN, GTF2IRD1, HECTD2, HMG20A, IDH2, IVD, JAM3, KATNAL2, KCNMB1, KRABD4, KYAT1, LEKR1, LMO7, LY86, MAST3, MCF2L, METTL21A, MILR1, MPHOSPH9, MSH4, MSI2, MTMR2, MYO18A, NCK1, NIPAL3, NMT2, NUAK1, P2RY6, PACS2, PLPP1, PLVAP, PLXNA2, PPP1R13B, PPP2R3A, PPP6R2, PRAG1, PTGS1, RAB39A, RBM19, RCN2, RGL2, RYR1, SCAI, SEMA4D, SHLD1, SIAH1, SP140, SPECC1, SPTY2D1, SRGAP2, SRGAP2B, SRGAP2C, ST6GAL1, TAF7, TAL1, TEP1, TP53BP2, TUBGCP5, UNC5B, USP6NL, ZFYVE9, ZGRF1, ZNF710
Column: 41586_2025_9534_MOESM3_ESM.xlsx-Supplementary_Table_17-Unnamed_12

Genes (44): A2M, ANKH, CARD11, CATSPER2, CPA6, CPNE4, DAAM1, EEPD1, ELAVL4, ENPP1, GLIPR1, GTF2IRD2B, HDAC9, HHAT, JAM2, KIF21B, LGR4, MEI4, MSH2, NAALADL2, NAV1, NR3C2, PCBP3, PER3, PGM5, PIK3C2B, PRIMPOL, RNF125, RPL14, RTTN, SFMBT2, SGSM1, SOCS6, SPARCL1, SPESP1, STON2, STPG2, SUSD3, SYT6, TBC1D4, TPM1, TSPAN15, ZC3H12C, ZMAT1
Column: 41586_2025_9534_MOESM3_ESM.xlsx-Supplementary_Table_17-Unnamed_13

Genes (40): AK9, ARHGAP22, ATP2C1, BRIP1, CACNA1D, CACNB4, CASS4, CDS1, CECR2, CYFIP1, DENND11, EPHB2, FGF2, FMNL3, FRMD4A, GAL3ST4, GARNL3, GNG7, HTRA1, KCNIP1, MRC2, MXD4, NCMAP, NEO1, PDE9A, PGCKA1, PIWIL4, PLEKHG1, PRTFDC1, RASAL2, RNF170, RNF19B, SLC25A29, SMAD6, SORL1, SPNS2, STRBP, TMEM156, WNT2B, ZNF846
Column: 41586_2025_9534_MOESM3_ESM.xlsx-Supplementary_Table_17-Unnamed_14

Genes (57): ACSM5, ADA2, ANKAR, APPL2, ATL1, C12orf76, CACNB2, CARF, CDH23, CXCL12, DEPTOR, ECHDC2, EXPH5, GLCCI1, GPN3, GPR34, GSTM2, HADH, IFNGR1, IGSF10, IGSF6, IL6ST, ITGB5, ITM2B, KCTD7, KIF20B, LILRB4, LPAR5, LPXN, LRRC37A3, MAF, MARCKS, MRNIP, MTCL1, MTURN, NMNAT3, NR1D2, OTULINL, PIP5K1B, PMEPA1, POLB, PTAFR, PXDNL, RGS10, SELPLG, SEMA6D, SLC29A3, SLC35G2, SLC39A10, SLC7A8, TAGAP, TIAM1, TK2, TMT1A, ULK2, USP53, ZFP36L2
Column: 41586_2025_9534_MOESM3_ESM.xlsx-Supplementary_Table_17-Unnamed_15

Genes (15): ATF3, CCL3, CCL3L1, CCL4, CCL4L2, CCL8, CD69, CD83, EGR1, EGR3, INSIG1, NR4A1, NR4A2, NR4A3, PTGS2
Column: 41586_2025_9534_MOESM3_ESM.xlsx-Supplementary_Table_17-Unnamed_16

Genes (19): BAG3, BCAS2, CCL2, CKS2, DNAJB1, EIF4A3, GPR183, H2AC6, H2BC11, H2BC21, H2BC5, HSP90AA1, HSPB1, HSPD1, HSPH1, OTUD1, PPP1R15A, RPL18, UBC
Column: 41586_2025_9534_MOESM3_ESM.xlsx-Supplementary_Table_17-Unnamed_17

Genes (5): H2BC18, HSPA1A, HSPA1B, HSPA6, TNF
Column: 41586_2025_9534_MOESM3_ESM.xlsx-Supplementary_Table_17-Unnamed_18

Genes (5): ADAMTS2, CHI3L1, KANK1, NPFFR1, ZNF385D
Column: 41586_2025_9534_MOESM3_ESM.xlsx-Supplementary_Table_17-Unnamed_19

Genes (34): ANGPTL1, ATF5, C1orf162, CD14, CD93, CEBPB, DDX21, DEUP1, FCER1G, FCGR2A, FCGR3A, FPR1, GPR65, GRIK1, HLX, ID2, MYO10, P4HA3, PLAC8, PLK3, RARRES1, RPL22, SBNO2, SERPINA1, SHOC1, SLC16A3, SLC25A19, SLC5A9, TACR1, TG, TSPO, TYMP, XBP1, ZFP36
Column: 41586_2025_9534_MOESM3_ESM.xlsx-Supplementary_Table_17-Unnamed_21

Genes (11): ARG2, C1QTNF7, FCGBP, GOLGA4, HAMP, IL21R, PPA1, RNF175, RPL23, RPL36A-HNRNPH2, VPS9D1
Column: 41586_2025_9534_MOESM3_ESM.xlsx-Supplementary_Table_17-Unnamed_22

Genes (12): BTG2, C5AR1, DUSP1, FOS, GADD45B, IER2, IL1B, JUN, JUNB, NFKBID, RHOB, SRGN
Column: 41586_2025_9534_MOESM3_ESM.xlsx-Supplementary_Table_17-Unnamed_24

Genes (8): CDKN1A, CEBPD, GLUL, GLYATL1, HIF1A, RPL26, TFRC, TRIM9
Column: 41586_2025_9534_MOESM3_ESM.xlsx-Supplementary_Table_17-Unnamed_25

Genes (13): ACSL1, BCL2A1, CEMIP2, COL27A1, DDIT4, OSM, RGS16, RPL27, SLC2A3, SLC7A5, SOCS3, THBD, VEGFA
Column: 41586_2025_9534_MOESM3_ESM.xlsx-Supplementary_Table_17-Unnamed_26

Genes (12): CCND3, COL14A1, CSGALNACT1, IGF2BP3, NHSL1, NOS1AP, NSUN7, PDE3B, RBMS3, RPL28, SDK1, WDR91
Column: 41586_2025_9534_MOESM3_ESM.xlsx-Supplementary_Table_17-Unnamed_27

Genes (8): AVEN, DTNA, RASGRP3, SLC1A3, SLC25A43, SPTLC2, TBC1D16, UBTD2
Column: 41586_2025_9534_MOESM3_ESM.xlsx-Supplementary_Table_17-Unnamed_29

Genes (64): AGBL3, AGPAT5, AIDA, ALKBH5, APMAP, ATF6, BACE1, BRWD3, C3orf70, CARMIL1, CCSER2, CHD4, CIITA, CPM, CYLD, DDI2, DOCK3, DTNB, EBI3, EPSTI1, FHAD1, FIG4, GOLGA8A, GPRIN3, HLA-DPA1, HSD17B4, IFI44, IFI44L, IFNAR1, IKBIP, INTS10, KDM3A, KIAA0586, LARGE1, MARCHF2, MAX, MPP1, NCF4, OLFML2B, PDE4B, PIK3IP1, PITPNA, PLXND1, PSMD5, RELL1, RNF145, RPS6KA3, SETBP1, SFT2D2, SH3BGRL, SLC12A8, SOAT1, SP110, SPATA7, SREBF1, ST8SIA4, STAT1, STOM, STX6, TBC1D31, TCF4, TLR5, TPMT, VOPP1
Column: 41586_2025_9534_MOESM3_ESM.xlsx-Supplementary_Table_17-Unnamed_30

Genes (115): ACBD5, AFF1, AGO4, AKAP10, APIP, ARNT, ATP6V0A1, ATPAF1, BRCC3, BRWD1, CCDC91, CD37, CD46, CELF2, CENATAC, CEP135, CERK, CHD2, CLDND1, CMC1, CSE1L, CTDSPL2, CTNNB1, DEK, DELE1, DENND4A, DENND6A, DRAM2, DYNLRB1, EED, EIF4E2, ENY2, ERAP1, ERV3-1, ETFDH, ETNK1, FEZ2, FGD4, GNA15, HADHB, HEXB, HNRNPH3, IRAG2, KBTBD2, KLF9, LAMP2, LMBR1L, LMBRD1, LRRC28, MED28, MKLN1, MYEF2, N4BP2L2, NAP1L1, NCF1, NEK7, NPL, NSD3, NUB1, NUP188, ORMDL1, OSBPL9, PDE8A, PIAS2, PICALM, PLEKHA2, PLEKHM1, PPM1B, PPP1R2, PRKACB, PSPC1, RAB5A, RALGAPA2, RBM17, RCOR3, RGS18, RIC1, RIN3, RPL32, RRAGB, SECISBP2L, SLC38A12, SLC8A1, SLC9D1, SNRNP200, SNW1, SPG21, SPG7, SRRM2, SRSF11, TAF15, TAOK1, TASL, TAX1BP1, TBC1D23, TBXAS1, TCF25, THOC2, TMEM232, TMEM263, TNFSF10, TOP1, TOP2B, TRPC4AP, TSHZ1, UBE2B, USP9X, USP9Y, VPS13D, WHAMM, ZKSCAN1, ZMYM2, ZNF266, ZNF326, ZNF445
Column: 41586_2025_9534_MOESM3_ESM.xlsx-Supplementary_Table_17-Unnamed_31

Genes (83): ABCG1, ADAMTS10, ALPK3, AMN1, ARID3A, ARRDC3, ATG16L2, ATG2B, CAPN1, CCNL2, CD86, CLK1, DENND5A, DERA, DHRS3, DRC8, ENTPD4, GLIS3, GPR137B, HAVCR2, HBP1, HELB, HERC5, HSD17B11, IFT74, IRS2, KDM5B, KLHL6, KRR1, LRSAM1, MAP3K3, MDM2, MLLT6, MYLIP, MYO9B, N4BP2L1, NEDD4L, NKIRAS1, NPEPPS, NR2C1, OXR1, P2RX7, PABPN1, PELI1, PGPEP1, PHF10, PIK3R6, PLB1, PLS1, PNRC1, PRDM1, PRKAG2, RAB2B, RAPGEF1, RCC2, RILPL1, RRM2B, SAMD9, SARAF, SHMT1, SLC27A1, SLC30A4, SNX25, SSH1, ST3GAL1, SUMF1, SWAP70, TBC1D22A, TBX19, TIMP2, TMCC3, TRAF3IP3, TRIM38, TRNAU1AP, TTC38, USP49, WIPI1, XRN1, ZBTB46, ZCCHC14, ZFYVE28, ZNF331, ZNF641
Column: 41586_2025_9534_MOESM3_ESM.xlsx-Supplementary_Table_17-Unnamed_32

Genes (8): DTX3L, EIF3D, H3-3B, MAT2A, OGFR, PPIL2, RPL34, TAF1D
Column: 41586_2025_9534_MOESM3_ESM.xlsx-Supplementary_Table_17-Unnamed_33

Genes (23): ABCA1, BTG1, CDH26, CRIM1, DOK6, ETS2, FANCI, HLA-DPB1, HLA-DQA1, HLA-DRA, HLA-DRB1, IER5, IL10RA, JUND, MCUB, MSR1, MX1, MX2, NUAK2, RPL35, SAT1, TNFAIP3, TOX
Column: 41586_2025_9534_MOESM3_ESM.xlsx-Supplementary_Table_17-Unnamed_34

Genes (67): ABI3, AGTPBP1, ARID5A, ATG3, ATP2B4, BASP1, C9orf72, CD300A, COPA, CPVL, DICER1, DYNLT1, EMC10, FEM1C, GALC, GOLPH3, GPR160, GSTK1, HCLS1, HEG1, HIPK2, HIPK3, HLA-A, HLA-C, HPS5, JOSD1, LACTB, LILRB1, LPCAT1, MTMR6, NABP1, NAIP, NARF, NDEL1, NSMAF, NUP58, OSCAR, PARVG, PCNX1, PCTP, PDK3, PHF21A, PTPRC, RAB38, RALGPS2, RASSF2, RB1, RLF, RPL36, SCPEP1, SEC14L1, SEH1L, SIRPB2, SLC36A4, SSH2, SUPT6H, TCAIM, TRABD, TRIM14, TSPAN14, UBXN2B, USP15, UTP18, VAPA, VPS37A, YEATS2, ZNG1E
Column: 41586_2025_9534_MOESM3_ESM.xlsx-Supplementary_Table_17-Unnamed_35

Genes (12): ANKDD1A, CC2D2B, CD96, CEP85L, DSC2, KCNMA1, MLLT3, PRKCQ, RASSF4, RPL37, RPS6KA2, SRGAP3
Column: 41586_2025_9534_MOESM3_ESM.xlsx-Supplementary_Table_17-Unnamed_36

Genes (22): ADAM28, AUTS2, BTN3A1, CD226, CTTNBP2, DPYS, DYNC2I1, ENPP2, EYS, FANCL, GOLGB1, GRAMD2B, HEATR5B, IL18, MAPK10, NKD1, PLAG1, RPL38, SATB2, SLC25A36, SNX7, TOP6BL
Column: 41586_2025_9534_MOESM3_ESM.xlsx-Supplementary_Table_17-Unnamed_37

Genes (54): AMZ1, ARHGEF7, ARL4C, BNIP3L, CREM, CTSB, CYCS, CYREN, DACT3, DDX3Y, EGLN1, ELL2, EPB41L3, ERO1A, ESYT2, FAM13A, FAM162A, GBE1, GNA12, GNA13, GPAT4, GPNMB, GRAMD4, HK2, INSIG2, JDP2, KDM4B, LGALS8, MAN2A1, MB21D2, MIMS1, MRPL33, MT2A, MXI1, P4HA1, PAPOLG, PDE4A, PDK1, PFKFB3, PFKP, PPP1CB, RBKS, REL, RGS2, RNMT, RPL39, SLC25A37, SPRY1, SYAP1, SYTL3, TMEM140, TMEM51, WDR45B, ZNF292
Column: 41586_2025_9534_MOESM3_ESM.xlsx-Supplementary_Table_17-Unnamed_38

Genes (24): CHSY1, DSE, DUSP10, GBP2, GIPC2, GPR155, HIVEP2, KIFC3, MS4A6A, PGM1, PLSCR1, PPP1R3B, RBPJ, ROR2, SAP30, SDC2, TLR2, TMEM176B, TNFAIP8, TPRG1, TRERF1, UBA52, UGCG, YBX3
Column: 41586_2025_9534_MOESM3_ESM.xlsx-Supplementary_Table_17-Unnamed_39

Genes (18): ARRDC5, EAPP, INSR, MT-ATP6, MT-ATP8, MT-CO1, MT-CO2, MT-CO3, MT-CYB, MT-ND1, MT-ND2, MT-ND3, MT-ND4, MT-ND4L, MT-ND5, RPL41, SLC43A2, TSC22D1
Column: 41586_2025_9534_MOESM3_ESM.xlsx-Supplementary_Table_17-Unnamed_40

Genes (70): ABCC1, AGO2, AP2A2, APP, ARAP2, ARHGAP15, ASAH1, ATG7, BARD1, BCL2L2, BRCA2, CACUL1, CBLB, CYBRD1, DENND1B, DUSP22, EIF4EBP2, FBRSL1, FCHO2, FNBP1, GNG2, GRK3, GSAP, IFIH1, IPMK, KLHDC4, LANCL2, LCORL, MAN1A1, MITF, MOB3B, MS4A7, MTSS1, NBPF19, NCOA1, OSBPL8, PALLD, PARP11, PCGF5, PHTF2, PTPN12, RESF1, REV3L, RFTN1, RNF13, RNF130, RTN4RL1, SAMHD1, SCARB2, SLC17A5, SLC25A24, SNX9, SPIDR, SUN1, SWT1, TANK, TBL1X, TEC, TESK2, TUT7, UACA, UBE2R2, VPS8, WBP1L, WDR26, ZCCHC17, ZCCHC2, ZEB2, ZMIZ1, ZNF25
Column: 41586_2025_9534_MOESM3_ESM.xlsx-Supplementary_Table_17-Unnamed_41

Genes (171): ABHD2, ACADSB, AGAP3, ANAPC16, ANKLE2, ANKRD13D, ANXA5, AP2A1, APAF1, APLP2, AREL1, ARHGAP30, ARK2N, ARPC2, ATF4, ATG10, ATP2B1, ATP6V0E1, B3GLCT, B4GALT4, BAG4, BIRC6, BTBD10, C11orf58, CALD1, CASP8, CD164, CDC5L, CERT1, CHM, CMC2, CNBP, COP1, CP, CUL4A, CYSTM1, DAPP1, DDX42, DDX52, DDX60L, DENND4B, DNAJB14, DYM, EEF2, EIF3M, EIF4G2, EIF5, ELF1, EMC3, EPS15, FAM168B, FAM177A1, FAR1, FBXW7, FSD1L, G2E3, GLB1, GTF3C1, HAUS6, HDAC7, HDHD5, HYCC2, IKZF1, ITGB1, KCTD20, KHDRBS1, KIAA0232, KIDINS220, KIF13B, LDAH, LIMD2, LMBRD2, LRRFIP2, LTN1, MAP2K1, MAPK1IP1L, MAPKAPK2, MBD2, MFSD1, MITD1, MLKL, MPC1, MTMR1, MYSM1, NDFIP1, NEDD4, NOAZFP, NSFL1C, NUP214, NUP98, PABPC1, PAG1, PARP4, PEX14, PIP5K1C, PLXNB2, PPP1R21, PPP4R2, PRKAR1A, PSMD11, PSMD13, PTAR1, PTEN, RAB10, RAB11FIP2, RAB21, RAB22A, RAB7A, RABGAP1, RAD18, RMND1, RNF146, RNFT1, RNPEP, ROCK1, RSBN1L, RSRC1, SAFB2, SASH3, SCCPDH, SCLT1, SEC62, SELENOO, SETD3, SHOC2, SIK3, SLC12A6, SLC26A2, SMIM12, SNRPB2, SNX1, SNX3, SOS2, SPAG9, SPART, SPI1, SREK1, SRPK1, SRSF4, SSU72, STAT6, STAU1, STK4, SUCO, SUPT16H, SUPT20H, TAF2, TAPBP, TBC1D32, TDP1, TKT, TLN1, TMX3, TPP2, TRIP12, UBASH3B, UBR2, UBXN4, UGP2, USP22, USP3, VPS26C, VPS36, WDR11, WTAP, ZBTB7A, ZFC3H1, ZFY, ZNF273, ZNF37A, ZNF516
Column: 41586_2025_9534_MOESM3_ESM.xlsx-Supplementary_Table_17-Unnamed_42

Genes (147): ACLY, ACOT9, ACSL4, ALCAM, ANXA11, ARL13B, ARL8B, ASPH, ATP11B, ATP13A3, ATP1A1, ATXN1, AZI2, BAZ1A, BBX, BCAT1, C1RL, CACYBP, CCDC6, CDCP1, CEBPZ, CEPT1, CERS6, CHD1, CLEC7A, CLINT1, CMTM6, CNIH4, DENND1A, DGKD, DHX32, DHX34, DNAJC5, DOCK11, DPF2, EAF2, EFHD2, EFR3A, EHBP1L1, EIF1AX, ELF2, ERGIC1, ERICH1, FMNL1, FNDC3A, FNIP2, GABARAPL1, GGA1, GMFG, GNAI3, GRIPAP1, GSTO1, GYS1, HCK, HK1, HLA-E, HNRNPU, HPCAL1, IFNGR2, INIP, INPP4A, KDM2A, KDM4C, KSR1, KYAT3, LIMD1, LRRFIP1, LYN, M6PR, MALT1, MAPK14, MBP, MINDY3, MRPS5, MS4A14, MTF1, MYO1E, NANS, NFAM1, NFKB1, NGLY1, NT5C2, NUMB, NUP210, OARD1, OXSR1, PAPSS1, PFKL, PLEK, POLA1, PPFIA1, PPP1R12A, PPP4R1, PRPF18, PSMB7, PTP4A2, PXK, RAB1A, RAB31, RAB8B, RAI1, RAP1B, RASSF5, RBM47, RCOR1, RILPL2, RIOK3, SART3, SBF2, SEC22B, SERINC3, SLC12A7, SLC25A6, SLC30A7, SLC45A4, SLC5A3, SLC6A6, SMCHD1, SNX27, SRSF3, STAT5B, STK40, TENT4A, TET2, TGOLN2, TMEM131L, TMEM87B, TNIP1, TRA2B, TTLL5, TTYH3, UBA1, UBAP1, UBR4, UBR5, USP32, USP36, VPS35, WNK1, WRNIP1, WWC3, XPO6, ZBTB1, ZC3HAV1, ZFAND5, ZHX2, ZNFX1
Column: 41586_2025_9534_MOESM3_ESM.xlsx-Supplementary_Table_17-Unnamed_43

Genes (72): AGPAT4, ARHGEF1, ATP8A1, BCLAF3, CD47, CD99L2, CPQ, CSF3R, FAM107B, FAM117B, FGD3, GCLC, GLT1D1, GPCPD1, HIP1, IGF1R, INPP5A, IRAK3, ITPK1, KIAA0513, KIF13A, KIF1B, KLF7, LATS2, LMLN, LNX2, LYST, MICU1, MOB3A, MYO1F, NIN, NQO2, NXPE3, PCMT1, PDK4, PGAP1, PIK3CB, PITPNC1, PKN1, PNPLA6, PPM1L, PRKX, PSAP, PSEN1, RAP1GAP2, RASSF3, RC3H2, REST, RMC1, RNF220, S100Z, SAMSN1, SH2D3C, SLC35G1, SLC44A1, SLC44A2, SLC49A4, SLC9A8, STK10, SUSD1, TCF7L2, TMEM154, TPST1, TSBP1, VAV2, VCL, VPS37C, VSIR, WIPI2, XYLT1, ZFYVE1, ZNF438
Column: 41586_2025_9534_MOESM3_ESM.xlsx-Supplementary_Table_17-Unnamed_44

Genes (72): AAGAB, ACSS2, ACTB, ACTG1, ACTN4, ADCY9, AFG1L, ARPC5, CFL1, CLHC1, COTL1, COX10, CRACR2A, CYBB, DGKG, ELF4, ERN1, EXT1, EZR, FAF2, FAM151B, FAM219A, FBXO38, FGL2, FNDC3B, FOXN2, FRMD3, GALNT8, H1-4, HYCC1, ITGAL, ITPRID2, KLF13, KLF6, LCP1, LCP2, LRPAP1, MAP4, MAPK6, MCOLN1, MCU, MRPL1, MRPS35, MSN, MTPN, NCF2, NFXL1, NLRC4, OGDH, PDLIM5, PPARG, PPP2R1A, PRKCB, PTK2B, RALB, RP2, RPN1, RYBP, SFI1, SH3BP2, SLC71A2, SLC9A7, SNX10, STT3B, TLE4, TMED5, TMEM170B, TMEM33, TPM3, TTLL11, UCP2, VWA8
Column: 41586_2025_9534_MOESM3_ESM.xlsx-Supplementary_Table_17-Unnamed_45

Genes (109): AARS1, ADGRG1, ALOX5AP, ANK2, ANP32B, ARHGAP20, C1QA, C1QB, C1QC, C5orf15, CALU, CAMK2D, CARS1, CEP83, CHCHD7, CHUK, CTPS1, DDX10, DDX31, DNAJA3, DNAJC3, DOK3, E2F3, EHD4, EIF2A, EIF3H, EIPR1, EPRS1, FAM20C, FARSB, FCGR1A, FMNL2, GMDS, GRAMD1A, HNRNPAB, HSP90B1, HSPA5, HSPE1, IARS1, IDH1, IL17RA, IPO7, KNOP1, LAIR1, LARS1, LMO2, LRP8, LTBR, MAGT1, MAP3K20, METAP1D, MPC2, MRPL14, MRPS27, NAT10, NCK2, NDC1, NDUFAF2, NEK6, NETO2, NUDCD1, P4HB, PDIA3, PDIA5, PDIA6, PDPN, PISD, PLXNA4, PMM2, POLR3B, PREP, PRR5, PSMD14, PUM3, RCC1, RHOBTB3, RPSA, SCFD2, SEC24D, SELENOH, SELENOT, SLC39A14, SND1, SPATA13, SPCS3, SRFBP1, STAB1, STRAP, SURF4, TAF1B, TARS1, TFDP1, TIFA, TMED3, TMEM39A, TUBA1B, UBE2G2, UBE2J1, UCHL3, UCK2, VSIG4, WARS2, WDR36, WDR4, WDR43, XPNPEP1, XPOT, YWHAG, ZNF195
Column: 41586_2025_9534_MOESM3_ESM.xlsx-Supplementary_Table_17-Unnamed_46

Genes (28): ADGRG5, APOOL, BATF3, BIN1, CALR, CLEC19A, CRY1, FSCN1, GAREM1, GOLGA6L7, HSP90AB1, IPCEF1, IRF8, LYL1, ME3, MIPOL1, PARK7, PTK2, RCAN1, RCL1, RPIA, SCN1B, SFXN4, SKA2, SLC25A33, TBPL1, VDAC1, ZNRF3
Column: 41586_2025_9534_MOESM3_ESM.xlsx-Supplementary_Table_17-Unnamed_47

Genes (151): ABCE1, ABHD3, APPL1, ARGLU1, ARHGAP4, ASXL1, ATXN7L3B, BRD2, BTAF1, BTN2A1, CAPN7, CCDC144A, CCDC47, CCNC, CCNY, CD74, CDC37, CDK7, CDV3, CHMP4B, CLN8, CNOT1, CNOT8, COPS4, CRYBG3, CSNK1D, CSNK1G2, CTNS, CTSH, CUTC, DDX18, DDX24, DDX3X, DDX46, DDX5, DGKE, DHX29, DHX57, DHX9, DNAJB6, DOT1L, DRC9, DUS2, EIF2S3, ELK4, ERCC6, ERO1B, FGFR1OP2, GMCL1, GNPAT, GTF2B, GTF3C2, HERPUD1, HNRNPA2B1, HNRNPA3, HNRNPDL, HNRNPH1, HNRNPK, HOMER1, HOOK3, HSDL2, IFRD1, IMPA2, INTS2, IRAK1BP1, ITGB3BP, LEPROTL1, LIAS, LMAN1, LNPK, LRP1, LRRC41, LSM8, MCMBP, MIA3, MLXIP, MNDA, MPHOSPH6, MR1, MTCH1, MUS81, NDUFB2, NDUFS2, NEDD1, NFKBIA, NINJ1, NMNAT1, PARP14, PATL1, PAXBP1, PCBP2, PDXDC1, PDXK, PGP, PLCB2, POLR2B, PPIA, PPME1, PPWD1, PREX1, PRPF8, PTDSS1, PTPN11, RAB29, RABEP2, RANBP2, RARS1, RBM39, RDX, SAFB, SCARF1, SEC63, SGF29, SIGLEC10, SLC38A2, SLIRP, SMARCA1, SNAPC3, SNRNP40, SPG11, STAT2, STAT5A, SUGP2, TAFA2, TBK1, TEFM, TFEB, TLE3, TLR10, TMC8, TNPO1, TRIM13, TRIM22, TRIT1, TTC19, TTLL4, UBE4A, UPF3B, USP37, VRK2, WDR73, WSB1, XPA, ZC3H8, ZMAT3, ZNF141, ZNF143, ZNF565, ZNF654, ZNF655, ZNF81
Column: 41586_2025_9534_MOESM3_ESM.xlsx-Supplementary_Table_17-Unnamed_48

Genes (297): ABHD13, ABL2, ACACA, ACP3, ADAM32, ADAR, AGAP6, AMD1, ANAPC10, ANKRD10, AP3D1, ARF4, ARL14EP, ARPC1B, ASCC3, ATAD1, ATAD2B, ATAD5, ATG5, ATL3, ATP11C, ATR, AZIN1, BABAM2, BLTP2, BNIP2, BTF3L4, C3orf38, CA5B, CAB39, CABIN1, CAMKMT, CAPRIN1, CAPZA1, CCDC32, CCNH, CCNT1, CCT8, CDK5RAP1, CDKL1, CEBPZOS, CEP164, CFAP97, CHLSN, CLASRP, CLPB, CLTA, CLTC, CMSS1, CNDP2, COG2, COLGALT1, COPS2, COQ2, COX20, CPSF2, CSK, CSNK1A1, CTDSP2, CTR9, CYBC1, CYRIB, DBNL, DCTN4, DDX39B, DHX15, DNAJA1, DNAJC13, DNAJC15, DNM1L, ECM2, ECPAS, EDEM3, EIF3E, EIF4A2, EIF4B, EIF4G3, EIF5B, ELOC, ENOX2, ERP44, ETF1, EXOSC7, FAM114A1, FAM168A, FBXO22, FERRY3, FHIP2A, FKBP15, FLOT1, FUBP1, FUT8, FYB1, G3BP1, GAB3, GAN, GCN1, GDI2, GLUD1, GNAQ, GOLGA5, GPATCH11, GPD2, GPR85, GSPT1, GTF3C3, GTPBP4, HACE1, HM13, HMGXB4, HNRNPF, HNRNPM, HPRT1, HPS1, HS2ST1, HSPA4, ICE1, IFI16, IL15RA, ILF3, IMMT, INTS6, IQCB1, KHDC4, KLF3, KLHL8, KMT5A, KPNA4, KPNB1, LARP4B, LPP, LRPPRC, LRRC69, LRRC8B, MACROH2A1, MAD1L1, MAFG, MAPKBP1, MARCHF5, MBD4, MED27, MESD, METAP2, MLLT1, MMS19, MOGS, MRPS6, NBN, NCEH1, NFYA, NOL10, NOL7, NOP58, NRDC, NSUN6, NUCLEOLIN, NUFIP2, NUP205, NUP42, NUP93, OLA1, OS9, OSTM1, OTUD4, PACSIN2, PANK3, PARG, PCGF6, PCNX4, PDCD10, PDCD11, PHYKPL, PIGF, PIK3R1, PIK3R4, PIKFYVE, PITPNB, PLAA, PLEKHB2, PNPLA8, POLR2A, POU2F2, PPHLN1, PPP2R2A, PPP5C, PRKACA, PRKRA, PRMT9, PRP4K, PRPF40A, PRRC2A, PRRC2C, PSMA7, PSMD1, PTPRE, PUS7L, QSOX1, QTMAN, R3HCC1L, RAB18, RANBP9, RAPGEF2, RBX1, RFC1, RNGTT, RPS4Y1, RPS6KC1, RRP15, RRP1B, RSU1, RTRAF, SACM1L, SCAF4, SCO1, SCYL2, SDHAF3, SEC11A, SEC16A, SEC24A, SERBP1, SH3GLB1, SH3TC1, SIN3A, SKIC8, SLC20A2, SLC25A17, SLC25A40, SLC66A2, SLTM, SMARCAD1, SNRPA1, SP100, SPOP, SRA1, SRP19, SRSF10, SS18, STARD7, STK3, STX12, STX18, STX3, SUCLG2, SUMF2, SUSD6, SYNCRIP, TAOK3, TASOR2, TBL1XR1, TCERG1, TDG, TESC, TFEC, TFG, TIGAR, TLR1, TMED10, TMEM165, TMEM181, TMEM267, TMEM87A, TNFRSF1A, TNPO3, TPI1, TRAPPC10, TRIM27, TRMT11, TRNT1, TRPM2, TTC23, TXNDC11, TXNL1, UBE2D3, UBE2I, UBE2W, UBP1, UBTD1, USP14, VEZF1, VGLL4, WDFY3, WDR12, WNK3, XRCC4, YIPF1, YME1L1, ZBTB11, ZC3H15, ZC3H7B, ZFAND3, ZMYM4, ZNF100, ZNF146, ZNF277, ZNF407, ZNF875, ZNHIT6
Column: 41586_2025_9534_MOESM3_ESM.xlsx-Supplementary_Table_17-Unnamed_49

Genes (208): AASDHPPT, ABCD3, ACBD6, ACTR3, ACTR3B, ADAMTS17, AGK, AGPS, ALKBH3, ANKRD17, ANKS6, AP1AR, API5, ARHGDIB, ASH2L, ATP5MG, ATXN10, BCKDHB, BCL2L1, CCDC126, CCT4, CDC42, CDC50A, CDK6, CDKAL1, CEP128, CEP78, CEP89, CFAP161, CHCHD6, CHSY3, COMMD1, COMMD10, CREB3L2, CSTF3, CTIF, CWC22, CWC27, CYB5B, DAZAP1, DBF4, DCLRE1C, DCTN5, DDX1, DERL1, DIAPH2, DLC1, DPY19L3, DROSHA, EEA1, EFTUD2, EIF2S1, EIF4E, ELP4, EMB, EML4, ENSA, EPC2, ESF1, EXOC6, FAM120C, FAM133B, FAR2, FARP1, FARS2, FASTKD1, FBXO21, FGD2, GALK2, GCFC2, GDAP1, GEMIN5, GFM1, GOPC, GPATCH2, GPHN, GSTCD, HACD2, HEATR6, HSCB, IARS2, IMMP1L, INTS9, INVS, IPO11, IRAK4, ITGB1BP1, KCNK6, KLHDC10, LAMP1, LCLAT1, LIPA, LPIN1, LSM12, LYRM2, MAP3K13, MCC, MGAT5, MLEC, MNAT1, MRPL19, MRPS9, MSH3, MTMR12, MTMR9, MYO19, NAA25, NAA35, NCOA7, NDUFAF5, NDUFS4, NEK10, NME7, NMRK1, NOPCHAP1, NR3C1, NR6A1, NUP37, OPA1, PARP16, PCCB, PHF14, PHF2, PIBF1, PIGK, PIN4, PITRM1, PLGRKT, PMS1, POLR2J3, POT1, PPP1R12B, PPP2R5E, PRIM2, PRMT3, PTPDC1, PTPRJ, PYROXD1, RAB28, RALA, RAP1GDS1, RAP2A, RARS2, RELCH, REPS1, RIC8B, RNF11, RNF180, RPN2, RPRD1A, RPRD1B, RPS29, SAR1B, SEM1, SETDB2, SHLD2, SHQ1, SKAP2, SLC2A9, SLC38A10, SLC7A6, SLC9A9, SLX4IP, SMC1A, SOCS5, SPAG16, SPATS2, SPCS2, SPRED1, SPRED2, ST13, STMP1, SUPT3H, TAF3, TASP1, TBC1D22B, TBC1D5, TCF12, TEX2, TGFBR2, TGFBRAP1, TGS1, THADA, TLE5, TM9SF3, TMEM131, TMEM135, TMTC3, TRAP1, TRIP11, TSEN15, TSPAN3, TTC27, TULP4, UBE2O, UGGT2, VCP, VTA1, WDR27, WDR33, XRCC6, XXYLT1, YWHAQ, ZC3H13, ZCCHC4, ZHX3, ZNF208, ZNF706
Column: 41586_2025_9534_MOESM3_ESM.xlsx-Supplementary_Table_17-Unnamed_50

Genes (194): AAMDC, ACAT1, ADAT2, AHI1, AKR1A1, ALG14, ALG5, ALG8, AMMECR1, ANKRD27, ARL6IP4, ATP2A2, ATP6AP2, ATP6V0B, ATP6V0D1, ATP6V1A, B3GALNT2, BTBD1, C19orf25, CAAP1, CANX, CCDC12, CCDC97, CCND1, CCNI, CCNYL1, CCR1, CCT2, CCT5, CD33, CD81, CDC42SE1, CHD1L, CSPP1, CTNNBL1, CTSL, CYTH4, DCP1B, DENND1C, DIS3, DR1, DRG1, DYNC2H1, ECD, EIF2AK1, EIF3J, EIF4ENIF1, EIF4H, ERGIC2, ERI1, EXOG, FASTKD2, FBXW2, FKTN, FUCA2, GFPT1, GGA3, GLRX, GORASP2, GPR75-ASB3, GTF2A1, HEATR1, HINT1, HMGN1, HMGXB3, HOOK2, HSPA8, HSPA9, IDI1, INTS12, INTS7, INTU, ITGAM, ITGB2, ITPRIPL2, KCTD12, KIN, LARP1B, LATS1, LIMA1, LPAR6, LSG1, LST1, MAN1A2, MDN1, METTL2B, MIOS, MTDH, MTIF3, MTMR4, MTREX, MYL12B, NAE1, NAPG, NINJ2, NMD3, NOTCH1, NSF, NSMCE1, NUCB2, NUDT9, NUP50, NUP54, PARP12, PCID2, PHF6, PIGU, PJA2, PNN, PNPT1, POC5, POLR3A, PPID, PPP1R10, PRKDC, PRPF39, PSMB2, PSMD12, QTRT2, RABGGTB, RAD23B, RBM28, RBMX, RECQL, REEP5, RGS19, RHOA, RIOK2, RIPK1, RNF111, RPF2, RXYLT1, SEC13, SEC23B, SEL1L, SELENOW, SERP1, SERPINB6, SERPINB9, SINHCAF, SLC35D4, SLFN11, SMG7, SREK1IP1, SRSF1, SRSF2, SRSF7, SSB, SSR1, STXBP4, SUGT1, SZT2, TAF11, TERF2, THOC3, TMBIM6, TMEM106A, TMEM192, TMEM243, TMEM259, TMEM50B, TOR1AIP2, TRAK2, TRIM8, TRMT13, TSEN2, TTC1, TTF1, TTF2, TVP23B, TXNL4A, UBAP2, UBQLN1, UCHL5, UFM1, UGGT1, UQCRC2, URB1, URI1, USP46, UTP20, VAMP7, VDAC2, VIRMA, WBP4, XPO5, YTHDF3, ZDHHC13, ZDHHC5, ZNF276, ZNF354A, ZNF708, ZNF761, ZNF84
Column: 41586_2025_9534_MOESM3_ESM.xlsx-Supplementary_Table_17-Unnamed_51

Genes (88): AKAP11, AMBRA1, ANKRD36B, ANXA7, AP5M1, ARPP19, ASB7, ASCC1, ASH1L, BBS9, BCL2, BCL2L2-PABPN1, CAMKK2, CDC27, CDS2, CENPP, CEP290, CLEC2D, CPAP, CSTPP1, DCUN1D1, DGKA, DHRS7, DISC1, DOCK7, EP400, FBXO28, FDFT1, FHIT, GAB2, GMEB1, GTF2I, HCFC2, IFT25, IMMP2L, INO80, IPO8, ITGA6, LSM14A, MACROD1, MCEE, NF1, NISCH, NMI, PACS1, PCCA, PEX3, PHF20, PLA2G4A, PLEKHA8, POLK, PPM1G, PRAM1, PSMC6, PSMF1, QKI, RAD51B, RETREG3, RPAP2, SCMH1, SEPTIN6, SLC2A13, SMARCC1, SMC6, SMYD2, SMYD3, STK32B, TANC2, TAPT1, TBC1D19, TBC1D9B, TENT4B, TLR6, TM7SF3, TMEM59, TNFRSF10B, USPL1, VAC14, VPS26A, VPS45, XIAP, XYLB, ZBTB41, ZC4H2, ZNF197, ZNF75A, ZNF90, ZRANB1
Column: 41586_2025_9534_MOESM3_ESM.xlsx-Supplementary_Table_17-Unnamed_52

Paper: PMC12589125 (part 9 of 14)
